Paper: PMC9323628
Source: Rummagene, which extracts columns of genes from supplementary tables. Genes are given as human symbols even where the study used another organism, and not in the table's order.

Column: cancers-14-03547.nxml--Name
Caption: selected targets of DUBs in this review for readers to have a quick reference (**Table 1**)  Targets of selected DUBs and their roles in cancers. P indicates the proliferation, M is metastasis, and A represents apoptosisBAP1COPS5CYLDOTUB1OTUB2OTUD1OTUD3OTUD6APSMD14TRABIDUCHL1UCHL3UCHL5USP1USP10USP11USP12USP13USP14USP16USP17USP18USP19USP20USP21USP22USP24USP26USP28USP29USP2aUSP35USP37USP4USP43USP44USP47USP49USP5USP7USP9X
Genes (40): CYLD, USP16, UCHL3, BAP1, USP13, USP24, COPS5, UCHL5, OTUB1, OTUD1, OTUB2, USP22, USP5, OTUD3, USP44, USP4, USP49, USP14, USP20, UCHL1, USP43, OTUD6A, USP11, USP9X, USP21, PSMD14, USP29, USP19, USP47, USP28, USP18, ZRANB1, USP12, USP1, USP17L2, USP7, USP35, USP10, USP26, USP37
